Paper: PMC7178975
Source: Rummagene, which extracts columns of genes from supplementary tables. Genes are given as human symbols even where the study used another organism, and not in the table's order.

Column: 12872_2020_1465_MOESM2_ESM.docx-0-Characteristic
Caption: 1. Biomarkers with > 35% missing values, i.e. leptin, were excluded (see Online Table **S1**)  Additional file 2: Table S1. Absolute and percentage missingness data. Table S2. Multiplex Cardiovascular Disease Panel: Biomarker List
Genes (69): AGRP, CASP8, CCL2, CCL20, CCL3, CCL4, CD40, CD40LG, CHI3L1, CSF1, CSTB, CTSD, CTSL, CX3CL1, CXCL1, CXCL16, CXCL6, CXCL8, EGF, ESM1, FAS, FGF23, GAL, GDF15, HBEGF, HGF, IKBKG, IL16, IL18, IL27, IL6, IL6R, ITGB1BP2, KITLG, KLK11, KLK6, LEP, MB, MMP1, MMP10, MMP12, MMP7, MPO, MUC16, OLR1, PAPPA, PECAM1, PLAUR, PRL, PTX3, REN, RETN, RNASE3, SELE, SELPLG, SIRT2, SPON1, SRC, TEK, TF, TNFRSF10B, TNFRSF11B, TNFRSF1A, TNFRSF1B, TNFSF10, TNFSF11, TNFSF14, VEGFA, VEGFD

Column: 12872_2020_Article_1465.nxml--Biomarker
Caption: in pairwise comparison, but only GH and MB attained significance after Bonferroni correction (Table **2**)  High throughput multiplex analysis of biomarkers selected by supervised multivariate principal component analysis. Plasma concentrations of the assessed proteins are expressed on a log2-scale. Inter-group differences were assessed using analysis of variance method. *Bonferroni-corrected significant values (p < 0.0022)TIMPSGL1CTSL1MBVEGFDPlGFMMP1GDF15FASTFAMUPARTNFR2TRAILMCP1TRAILR2OPGCASP8HGFCD40LGHPTX3SRC
Genes (19): CASP8, CCL2, CD40LG, CTSL, FAS, GDF15, HGF, MB, MMP1, PLAUR, PTX3, SELPLG, SRC, TF, TNFRSF10B, TNFRSF11B, TNFRSF1B, TNFSF10, VEGFD
